Paper: PMC10765502
Gene lists read by software from the paper's tables and supplementary files (Rummagene). Names were converted to human gene symbols, whatever the organism studied; row order is not kept.

Column: fimmu-14-1326440.nxml--Chemokine_receptor
Caption: known shared chemokine receptors between ILC2s and other immune cell subsets is shown in **Table 1**  ILC2-immune cell crosstalk and their function in atherosclerosisCCL17CCL22CCL1CCL25CXCL12CXCL16
Genes (5): CCR4, CCR8, CCR9, CXCR4, CXCR6

Column: fimmu-14-1326440.nxml--Ligands
Caption: known shared chemokine receptors between ILC2s and other immune cell subsets is shown in **Table 1**  ILC2-immune cell crosstalk and their function in atherosclerosisCCL17CCL22CCL1CCL25CXCL12CXCL16
Genes (5): CCL1, CCL17, CCL25, CXCL12, CXCL16
